Paper: PMC6273985
Source: Rummagene, which extracts columns of genes from supplementary tables. Genes are given as human symbols even where the study used another organism, and not in the table's order.

Column: molecules-21-00496.nxml--Gene_Symbol
Caption: 20 genes with positive and the top 20 with negative correlations are shown in **Table 2**  Correlation of constitutive mRNA expression of genes identified by COMPARE analyses with log10IC50 values of scopoletin for the NCI tumor cell linesCCNB1SFPQPSMB6MLLT11ILF3BLMHHIRIP3MAPRE2MKI67CACNB2SMC3H1FXOXCT1KIF11ARRB2HNRNPDTROAPCDKN3CHAF1AMTERFD2RHEBCDC42BPABCAP29ARHGAP12TGOLN2FAM3CCTSHCTTNKRT9KLK13TSPAN5ATP6V1HALOX12SRD5A1TSC22D4IL1RL1STX3PTPRHPTTG1IPCSRP3
Genes (40): ALOX12, ARHGAP12, ARRB2, ATP6V1H, BCAP29, BLMH, CACNB2, CCNB1, CDC42BPA, CDKN3, CHAF1A, CSRP3, CTSH, CTTN, FAM3C, H1-10, HIRIP3, HNRNPD, IL33R, ILF3, KIF11, KLK13, KRT9, MAPRE2, MKI67, MLLT11, MTERF4, OXCT1, PSMB6, PTPRH, PTTG1IP, RHEB, SFPQ, SMC3, SRD5A1, STX3, TGOLN2, TROAP, TSC22D4, TSPAN5
